Paper: PMC9434084
Gene lists read by software from the paper's tables and supplementary files (Rummagene). Names were converted to human gene symbols, whatever the organism studied; row order is not kept.

Column: EMBJ-41-e111650-s005.xlsx-Positive_regulators-relgene
Caption: with high and low levels of phospho‐p38 and deep sequencing to map insertions (Fig **EV1**)  Dataset EV1  Click here for additional data file
Genes (434): CARS2, FEM1B, NDUFB1, PRRX1, NRP1, PIK3R1, TM4SF1, NDUFS7, MRPS6, PLAA, WARS2, TLK1, NF2, BIRC6, NDUFA11, ZBTB20, CDCA4, SRRD, LARS2, COA5, PET100, CCDC6, ATP5PF, YBEY, TMEM126B, TFB1M, SERBP1, NDUFA10, NDUFS5, MTF2, TRIT1, TOMM70, COQ6, SMARCA5, FBXW11, ANXA2, CDH2, SMG6, NDUFB5, CHD8, SEPHS1, SGMS2, SPART, COG5, RTN4IP1, PTGES3, HDAC8, HYPK, BCL2L1, ATP5F1C, SYT1, UQCC1, COX17, ZC3H4, FOXRED1, GSKIP, PDE3B, COP1, THRB, MAPK1, P4HB, SMG9, E2F7, PPP3CA, MUC16, LIAS, TAB2, PDAP1, MTRFR, GATC, TMC1, NDUFA5, ATP1A1, BCL11A, MRPS9, ITCH, LSM12, LRPPRC, TSC1, TMED2, PPA2, MRM3, RC3H2, TASOR, XPNPEP3, UBAP2L, MICU1, LCORL, NDUFAF3, LONP1, NUBPL, HDAC3, ATP5MG, CADM2, PPP2R5E, EDRF1, UBE2D3, NDUFA13, ROBO1, DEK, RNF182, PPP2R2A, ZNF407, BAX, RREB1, PUM1, TMEM33, CLUH, PPHLN1, ATP5F1D, CSNK1A1, ATP5F1E, FBXW7, FBXO42, NDUFAF5, TIMMDC1, MPC1, SCO1, MRPL58, MNT, TAF3, ABCC1, CELF1, NDUFAF4, ANKRD11, XKR8, COX11, GCSH, EED, MIEF1, MLXIP, NDRG3, QRICH1, CLPP, DYRK1A, DPF2, SLC25A3, CUL1, MDH2, TIMM50, STARD7, SND1, SIAH1, DHX30, ADNP, LUZP2, MAP2K3, TIMCC, COQ4, DNAJA1, IWS1, EARS2, NDUFB8, CDC37, NOL4, UPF2, NPRL3, RESF1, ALB, NFU1, MAP3K20, LRRC1, MAP2K6, GTF2I, CSMD3, MTIF2, NDUFB2, NDUFV2, DMAC2, TOMM40, NDUFAF1, TRPS1, NDUFS1, CNNM4, KCNK2, CYCS, RARA, PCSK2, MRPS27, CYC1, ZNF629, NDUFB10, PDS5A, DICER1, ENO1, CHCHD1, MRPS28, NAMPT, NSD1, CHD4, TCF7L2, RBFA, PDSS2, DEPDC5, TMX1, ZEB2, MXI1, ARL15, HCCS, CRAMP1, NDUFA3, GFM2, LIG3, NSUN3, TMEM131L, MIPEP, FIBP, MTRF1L, ATP5PD, NDUFB6, HNRNPA1, GSK3B, COX20, SMG8, CHMP3, DAP3, MAP3K7, ATPAF2, MPHOSPH8, DMAC1, CERT1, POLG2, MRPS23, ISCA1, TAB1, XIAP, TLK2, BAZ1B, DDA1, CAPRIN1, PRDM15, MRPL42, MAN2A1, HNRNPD, ATP5MF, UQCRC2, STK39, PRKDC, UQCRFS1, PRR16, PGAM1, KAT7, TRNAU1AP, RMND1, GLRX5, CTDSPL2, RUNX1T1, STAC, CTCF, DHX35, C2CD5, FBXL5, RALGAPB, UFL1, XRCC5, PREP, VEZF1, FARS2, SETDB1, HEMK2, SUZ12, PTPRG, KCMF1, TMED10, CS, ZNF410, USP34, DDX17, ZRSR2, COQ5, PLEKHA5, NDUFS3, G3BP1, FDX1, VHL, SLC25A26, MAP4K3, PDSS1, GRID2, SPTAN1, ACAD9, ECSIT, SLC30A9, CACYBP, UQCRB, TAB3, RLIM, OPA1, NDUFB9, MAP4K4, COX16, FOXO3, MLX, ZMYM2, CSNK2A1, HMBS, CDKN2A, USP3, EZH2, NDUFC2, C1QBP, MORF4L2, MAP2K4, FH, NDUFB7, MECOM, RBM10, OTUD5, SPEN, LARP7, PDCD10, MARCKS, GTPBP10, UQCRC1, RARS2, CHORDC1, KCTD5, EP300, CNBP, WDR82, DOT1L, CUX1, LCMT1, TPI1, DLAT, SLC12A2, DIP2B, SETD5, MPPED2, TMEM208, APAF1, COX19, GTF3C2, ERAL1, NDUFAF6, NUDT5, MRRF, NCOR1, MDH1, DLD, TSC2, COX7C, CHD1, BOLA3, DARS2, SNRK, MRPL1, BCS1L, NOSIP, COX15, FECH, TBL1XR1, NDUFA1, SLIRP, NDUFA8, NSD2, COQ3, ZBTB10, SPPL3, PDHA1, NDUFB3, COX10, PRPF39, OXA1L, NDUFS2, NLGN1, NDUFA9, R3HDM1, TRIP12, COA7, ARHGAP21, MCTS1, LDHA, G3BP2, PPP3R1, DDX6, CTNNA1, JAZF1, RHOA, ATXN2, MCAT, TMEM94, UQCC2, RB1, UBA6, TFAP4, TAOK1, ATP5PB, AHSA1, GATB, KEAP1, PARL, GLMN, L3MBTL3, VPS13D, NDUFB4, KLRG2, RNASEH1, MAP4K5, NARS2, ATP5F1B, ATP5PO, ANK3, NDUFV1, USP14, CAND1, MLLT10, COX18, COX7B, PDHX, USP7, TFG, SAV1, UBR5, LIPT1, NOA1, PKM, CDH6, ZCCHC8, RFX3, MAPK14, UBR4, KCNQ5, SOAT1, MRPL14, PSIP1, FXR1, ATP5MJ, INPPL1, TMEM161B, INPP4A, MAPK12, GAS2, NDUFAF7

Column: EMBJ-41-e111650-s005.xlsx-Sheet2-relgene
Caption: with high and low levels of phospho‐p38 and deep sequencing to map insertions (Fig **EV1**)  Dataset EV1  Click here for additional data file
Genes (608): CTNNBL1, MED1, WWTR1, LAMTOR2, RSBN1L, NUP93, NCKAP1, AEBP2, TNS3, DLG5, ATP6V1G1, PLCL2, WDR59, TRMT6, PPP4C, REPS1, NELFCD, ATXN7, PSTK, ABRAXAS2, EMC1, RNMT, YEATS2, CTU1, BMPR1A, NAF1, UTP23, CNOT2, VPS25, PIGU, RAC1, CKS1B, TAF1, CHERP, SLC9A1, LIMS1, OGT, AFF4, MED12, SSRP1, EIF4G3, NUP85, GNA13, ACIN1, PTPRJ, RPTOR, CCDC59, SALL3, EXOC2, CDK8, DNAAF2, SRCAP, SUMO2, MMS19, PPP5C, SLC2A1, SUPT20H, RPRD1B, KANSL1, PGGT1B, CDC25A, MED15, PARVB, WDR4, USP10, MSI2, DDX1, ITGAV, TXLNG, PRRC2A, MED18, RICTOR, PBRM1, EMC4, ORC3, METTL3, TAF11, RAD23B, TET1, BMS1, SIN3B, GTF2E2, EMSY, VDAC1, EP400, PQBP1, PHF23, HIKESHI, PUS7, XPO7, SRPK1, ORC5, CDK2, SMARCC1, GMPS, NUP43, TADA3, PIK3R4, NLK, SNX27, MED24, DNAAF10, EIF3H, CRKL, MED19, HDAC9, AHCY, PYROXD1, TNPO3, BCAT1, CLEC16A, BRCC3, NCOA6, RBBP4, LAMTOR3, POLR1E, TMEM131, HDAC2, ZNF280C, CDIN1, UTP4, RBM6, USP32, SEPSECS, RAD51D, BAZ2B, KMT2B, NAT10, SLMAP, DDX10, PDCD11, MOCS3, CXCL3, HSD17B2, STRN, FAF1, ABCE1, ASH2L, EEFSEC, BRD7, GMEB1, PDCD2, DDI2, BNIP3, PRDM4, ZBTB2, INO80, HIBADH, XPO1, BABAM2, FANCM, CNOT11, CPD, NELFE, ESF1, PDIA2, SLC25A36, MTMR9, PSMG1, ZNHIT1, NAA30, SKA2, KDM6A, YAP1, EHMT1, SLC25A25, ALKBH8, DPH5, UVRAG, FOXP1, VTI1A, WDR5, TADA1, BUD23, AP2M1, ZCCHC14, PSMG2, CLNS1A, EYA3, ADK, DNTTIP1, GON4L, HELZ, MED23, PTP4A2, UBP1, CDK7, BECN1, TFDP2, ARPC3, MED13, RCBTB1, FDPS, MNAT1, RTRAF, TYMS, EXOC4, PHF21A, ATP6V1A, TFDP1, FAM120C, MSI1, ELMO2, CNOT9, ACTR6, ZC3H13, COMMD3, KDM5A, WDR3, PJA2, CREBBP, SGF29, PPM1A, ANKHD1, ATXN10, KDM3B, SELENOI, HINT1, EFNA5, ILK, PTPA, TAF5L, VAC14, PPM1B, PCM1, CTDNEP1, CUL3, AKT3, MIDEAS, WDR48, PPP4R2, HNRNPM, VPS29, RIF1, SRF, SARNP, SRFBP1, RPS19BP1, NASP, CCNC, REST, BRCA1, SMARCB1, YWHAZ, SMC6, VPS35, SNRNP40, ELP2, STRN3, WAC, RAD51B, ARID2, SIRT1, UBE2E3, TMEM260, ACTR3, DHX33, NUDCD2, USP36, GUK1, INTS10, SNRPA, PCGF3, ADSL, PARN, CREB1, TFAP2C, EIF3K, PFKM, MTHFD1L, MED25, PRR14L, PSMD13, FBXO11, TPT1, VCL, TASP1, STAG2, UBE2H, NOL6, NUDCD3, ANKRD17, MRPL18, DCPS, VPS72, GEMIN4, ASXL2, YWHAE, TADA2B, KRI1, DIMT1, SP2, MED22, GART, URM1, PPP4R1, TAF1B, RPS25, IPO9, ITGB5, KLF16, UBQLN1, TAF6L, VEZT, SCAF8, CYLD, GMEB2, EBF3, EIF3M, NAA35, ZNHIT3, PFKP, NCOA2, ASCC1, ACO2, LYRM4, ITPK1, UBE2R2, POU2F1, MAZ, RNF20, XRN2, RAPGEF1, METAP1, RCOR1, RNASEH2B, ZC3H11A, SMAD4, FANCL, GABPB1, SETD1B, PRPF40A, WASHC4, LAMTOR5, PRKAA1, KMT2D, OSTC, PKN2, ELOA, CCP110, TAF13, MMD, USP1, MED13L, HBS1L, WASL, PIGB, PIGK, VPS18, ELP6, DDX42, SMC5, UBE3D, GRIA1, NR2C2AP, FGFR1OP2, FERMT2, CYB5B, SCML2, FPGS, POP1, MED9, CD70, RBM19, SFPQ, JPH2, ANKMY2, NAA25, RBBP5, VPS16, ADSS2, TIPRL, ARHGEF12, TRMT61A, PIAS1, YBX1, GPAA1, PPP4R3A, TSEN15, RNGTT, QSER1, LTO1, THRAP3, YEATS4, FNBP4, TTC4, PRMT3, NIPBL, OTX2, UTP18, RLF, TADA2A, EXOC1, EXOSC10, PIK3CA, MAP3K4, CFDP1, MEMO1, SIN3A, NAA20, SMARCA4, RNF40, SMARCE1, CHAMP1, XRCC3, ING3, REV1, SPIDR, METTL1, CEP135, CDC42, NELFA, TP53BP2, PGLS, MLST8, SP3, LSM14A, SOD1, MIOS, BRIP1, NELFB, EIF4G2, ZNF148, PHF12, AUTS2, KBTBD2, GRB2, HK2, RAB10, TAF4, ADCY7, INTS12, ARPC4, ZZZ3, ARPC2, MAPKAP1, FBXL17, YES1, CDYL, IGF1R, LCOR, RANBP3, VPS33A, HNRNPR, ZBTB7A, FAM120A, SCD, CXXC1, H2AZ1, MAST2, HSF1, WDR7, RIOK1, NOL10, PIK3C3, MED16, PDZD8, STRAP, PAGR1, SLC16A10, SALL1, LTV1, PPP1CC, POT1, LUC7L2, CHD7, EXOSC1, SMARCAD1, CHIC2, USP22, TTI1, YTHDF2, ZFR, GLRX3, ELF2, FOXM1, CDK6, SETD2, EIF4A1, MED27, SMARCAL1, SKP2, RPIA, MAX, THRA, PNO1, GATAD1, EIF3L, GREB1L, TSR1, TFRC, RNF146, ZNF326, AFDN, EXOC7, PFAS, CTU2, DR1, WDR83, FOXN3, NPM1, DHX29, PTK2, ELAVL1, SREK1, FNTA, GEMIN2, ERCC4, DSCC1, CNOT10, XPO5, DCTN4, OIP5, MBNL1, UBAP1, UTP14A, SACM1L, TEAD1, EMC2, DNAJC2, RYBP, PTPN23, POLDIP3, MBTPS2, EIF4B, E2F3, FAM193A, DHFR, DOHH, INO80B, ELP1, SEH1L, RBM33, ATIC, HECTD1, MTHFD1, URI1, ZFP91, PARP1, MYO10, GPI, ZNF236, GPX4, CDK13, CYFIP1, RPS27, DOCK1, MAU2, TRIM28, NOB1, THOC2, IPO11, SHQ1, VPS35L, ZMYM4, CDK4, GTF2E1, GPBP1, ACTR2, PTPN2, LIN28B, DDX21, EMC7, RBFOX2, GNAS, ARID1A, METTL16, TRPM7, IGF2BP1, RANBP2, YWHAQ, ITGB1, PPAT, NUP214, CHTF8, GIGYF2, MBNL3, PTPN1, DACH1, CAB39, HGS, AFG2A, RCL1, ERI1, RBM26, MED26, AATF, TOP1, CHTOP, ASB3, HSD17B12, SSB, KMT2C, PAWR, DPY30, CBLL1, EIF1AD, PAXIP1, NFYC, VPS41, FXN, RSRC1, DPH6, GTF2H3, CCNH, WDR20, CPSF6, NSMCE2
